Gene lists read by software from the paper's tables and supplementary files (Rummagene). Names were converted to human gene symbols, whatever the organism studied; row order is not kept.

Genes (9): BIN1, RYR1, SELENON, NEB, ACTA1, DNM2, KBTBD13, CCDC78, TPM2
Column: 13395_2020_Article_243.nxml--Unnamed_0
Caption: advent of genetic sequencing have been resolved or unequivocally attributed to variations in the RYR**1**  Genes associated with main subtypes of RYR1-related myopathiesCentral core diseaseACTA1Core-rod myopathyNEBKBTBD13Centronuclear myopathyDNM2BIN1CCDC78± cardiomyopathyMyotubular myopathyCongenital fiber-type disproportionRYR1TPM2SELENON+ cardiomyopathyMulti-minicore disease

Paper: PMC7667763
